Paper: PMC8489678
Source: Rummagene, which extracts columns of genes from supplementary tables. Genes are given as human symbols even where the study used another organism, and not in the table's order.

Column: v1.xml-Table_2-Patient_ID
Genes (21): RNASEL POLQ MUTYH GJB2 POLH RDM1 RAD54L ROS1 PRKN REV3L ENG DCLRE1A CHEK1 TP73 RPA3 MCPH1 RAD51D TREX1 ERCC6 SLFN11 FANCL
